Source: Rummagene, which extracts columns of genes from supplementary tables. Genes are given as human symbols even where the study used another organism, and not in the table's order.

Genes (362): GGA3, PAK3, GH1, SEPTIN6, ZNF667, PDXDC1, FRAT1, PHKB, GPR176, CPLX3, AP1B1, TMEM179, OCEL1, TMEM121B, MCAT, RAB3A, ALOX12B, TOX3, FBXL14, IRF2BPL, DACT3, ACR, PBX3, MEIOB, SYNDIG1, CPNE7, CA10, NCBP1, STIP1, TMEM132C, FANCF, MYH10, GGN, ARSF, SPTY2D1, CIT, HOMER3, ZNF222, PROSER3, ASAP1, PTGES3, NUMBL, ESYT1, GRIN2A, GPRASP1, SOHLH2, PPP4R4, ACRV1, UBL3, TM9SF3, MCU, MEIS3, CFAP20, PLD3, BTRC, HSP90B1, PRDM10, MCMDC2, SENP8, INSM2, FNDC3A, ZNG1C, SYBU, APAF1, BRI3BP, ZNF597, SHFL, ZNF780B, RTN3, SEMA6B, R3HDM2, FBXL19, PCDH19, MYPOP, DKK3, PPP6R1, BCR, NIPA2, NIP7, RNFT2, LIG4, AKAP11, ASB6, GRAMD1B, EIF3A, KLHL35, PHF24, PTPRA, SLX4, AKAP8, UBXN6, RIC8A, SYNGR3, PAK1, FAM222B, TIMM50, GPR83, AP3D1, PGP, GLOD4, SLC25A41, LRRC37A3, LHB, SLC35A2, CILP2, VWA8, SLC35F4, SORD, TSLIG3B, WSCD2, ARMH3, LOC122526780, HCN2, RANGAP1, DYRK1B, LPCAT4, CAPN5, CERK, CEP76, SH3KBP1, ZNF830, LRRC37A, KCNC1, RAC3, BMAL1, CLTC, ULK3, SAMD14, CEND1, CRABP1, EFNB2, TG, ALG12, UBE2Z, FANCA, MNT, CKAP5, TFAM, CDKN3, TOX4, TMEM184B, ABR, USP35, SLC68A1, CALM3, ACTN1, PARG, IPO4, WASHC2C, GATD3, DDA1, ERC1, CELF4, CACNA1G, SUDS3, GRP, HYOU1, VAT1, RND1, CDC25B, ADNP, MOAP1, RAB12, SPINT2, ARMC7, PTPN20, PRKAG2, CCDC188, ARHGEF17, LY6H, SLC29A2, VPREB3, FBH1, MPHOSPH8, CRYM, RUSF1, ANO1, CLCN7, SMARCD1, HK1, CDH8, KISS1R, PABIR1, KRT17, RTL6, FAM90A1, SIRT4, ZDHHC13, CWF19L1, CSNK1G1, FKRP, EPB41L4B, ZNF263, FANCM, SLC25A45, CCT8, LDOC1, RIMS4, HAS3, CSNK2A2, CLTRN, CDC50B, PVALB, SPINDOC, GNAO1, CTSD, PCNT, SOX1, AASDHPPT, PDXP, TMEM106C, B3GLCT, KIF21A, TP53RK, LCTL, SLC12A5, ZNF382, EXOSC1, CACNG4, NOS2, OSTF1, EIF2AK4, HPS4, CCDC34, FGD1, NF2, SLC43A2, RAB15, SETX, SPRN, USP20, IFNAR1, CYB561, MARS1, SYT7, CDK17, PMM2, LONP2, AQP7, ZCCHC3, U2AF1, RPGRIP1L, DNAJA4, SLC38A6, BRSK2, PALM, RAD23B, TESK1, EFNB3, ZNF587B, UTP4, TOM1, THUMPD1, CDIP1, TANGO2, SHD, OSBPL8, SEMA4G, SLC17A7, CBLN1, CCND2, ZNF671, USP31, BBIP1, FJX1, MANSC1, ZNF549, RPS6KA4, NPHS1, GPR12, ANAPC7, ADGRA1, MEI1, PCCA, POLE, MOB2, EDN3, DEDD2, ZNF410, ALDH1B1, GRK3, GRIN2D, SNAP29, GALNT16, TFE3, ZNF132, MEGF8, UNC79, DMWD, NUP50, LZTS1, THAP10, UBE2I, TTC19, ANKRD26, STK24, SEZ6, SPTBN4, H2AJ, SUMO3, SFTPA2, SYT5, ZNF41, CENPN, TSC1, BOLA2, URB1, ZIK1, ZNF628, TAFA5, CALHM1, COASY, TMTC1, ZFAND1, ZSWIM9, BRMS1L, TTC5, DUSP8, DHX40, MZT1, AHNAK2, GPHN, ADAD2, NUDT10, JMJD6, CENPV, NHS, NCS1, RNF112, GLS2, HCCS, TBC1D25, WDR25, MTHFD1, ELK3, ACE, CABIN1, MUC6, FAM117A, TRMT6, FIBCD1, FBXO31, PTPA, CABLES2, FLYWCH1, ZNF711, TM2D3, CCDC6, NPIPA7, SLC6A15, EPN3, NXPH4, PABIR2, ZNF529, TBKBP1, KRTAP5-8, DLK1, NONO, MDGA2, AZIN1, YBX2, SEPTIN5
Column: elife-70779-fig8-data2.xlsx-Raw_enrichment_results-Unnamed_250
Caption: of the adjusted p-value of each term. See also Figure 8—source data 1 and **Figure 8—source data 2**  Enrichment results of the genes in the consensus module (colored ‘turquoise’)

Genes (359): CCDC188, PPP1R3F, GPR107, HYLS1, GTSE1, SNX16, NEFH, ZNF223, HRK, ITGA3, SPATA2L, NIP7, LIN52, GATC, TIGD7, RAD51D, RAP1GAP2, SYNJ1, APMAP, STRN4, SPIRE2, ZNF324B, TOX3, CENPV, ABCD2, AQP11, APBA1, NLK, ULK3, TAFA5, IL17RA, SYNGR1, EFR3A, LDAF1, SSBP4, WDR13, KCNH6, ADAMTS13, GMPR2, MASTL, TSC1, NUDT11, SLX4, CYTH2, PYCR3, MAPK8, CA4, TERF2, PLPP7, MARK2, LRRC4C, FKBP11, PPFIA2, RAB35, ZNF416, BEGAIN, RRN3, TP53TG3D, MN1, SHANK2, ZNF587B, SLC5A3, BRSK1, GRK5, LIN7B, ATF7IP2, NRSN2, MAPK8IP3, NEURL1, NOVA2, SLC25A23, GOT2, PLPPR3, CHM, NANS, POLR2E, MGRN1, ICAM5, SCAF1, GIT1, DAGLA, SLC39A9, ADORA2A, CABIN1, BEX1, HIPK4, RRP1B, ABHD8, CDC50B, MOB2, PPTC7, ARHGDIG, BAIAP3, CACNG1, BUB1B, TRAP1, BORCS5, RNPS1, BICDL1, TOR1A, C2CD5, PANK2, NPAS4, P2RX6, ST3GAL1, FAM168A, EIF2AK4, RAI2, GJD2, DNAJB5, DISP2, TACR2, POLRMT, WNT8B, SLITRK4, CELF6, TUBGCP5, GGN, NPAS1, KLF5, JPT1, NALCN, ASMTL, SLC2A11, NTHL1, SLC25A22, PARP2, NAPA, PTPN3, ACP2, RILP, ZFP28, RPP25, DUOX2, ZC3H7B, DACT3, SART3, GINS3, PIP5K1B, CDK17, RNF41, SERGEF, RCVRN, ZNF567, TUBGCP2, ZBTB25, GALNT11, TTLL12, GRB2, FRAT2, GFRA2, RALBP1, GCH1, RNF215, PEX26, RALGPS1, FLOT2, ASB8, MRM3, HLF, PGAM5, TIPE1, PHOSPHO1, CDH24, SEH1L, KCTD17, KIF5A, GCAT, CCDC144A, SFXN2, MAP6, PTPN5, ZNF365, PSMD12, WIZ, CAPRIN2, USP12, SMIM10L2B, ABITRAM, TUNAR, JSRP1, ACE, CRABP1, EGLN2, SEPTIN3, TNFRSF11A, MYPOP, GLT1D1, LRTM2, CNFN, ACLY, AAGAB, SCYL1, KITLG, PDZD7, NEURL4, SULF2, NOG, GUCY1A2, LONP2, METTL15, NR2E3, KCNS1, CDADC1, SLIT1, FSD1, KREMEN2, IGFBPL1, GSK3A, SSTR1, WFDC1, RTL1, MOV10L1, MED31, DPAGT1, CHRNA5, NARS2, NUDT14, BEAN1, ALOXE3, OTUB2, SPINDOC, NBR1, POU6F1, AACS, PPP1R9B, GID8, DACT1, TINCR, CCNA1, ZNF93, CDH22, APLP2, PIF1, AMFR, GALNT16, UNC13A, BRSK2, DUSP8, ZNF529, EARS2, STS, SVIP, GBA2, CIPC, N4BP1, ANKS1B, AP1S2, ALG12, RETREG3, TMEM143, TMEM255A, IL11, PSPC1, ASB2, ARVCF, TM9SF2, WNT5B, AQP3, TMEM229B, RFK, CYP2E1, CRK, PCBP3, SUGP2, NHSL2, PLCB1, SULT1A4, CMIP, MDGA2, RTN4R, KLHDC4, DCTN5, FTO, SIRT3, BTBD10, TBC1D22A, FASN, PTRH2, ATP6V1C1, PRIM1, ASPHD2, STX1B, PSMC4, FBXL14, GPHN, GLT8D2, NFE2L1, M6PR, TIGAR, DGKH, GPRIN2, PARP6, NRXN2, HTR2C, BMAL1, MMS19, WASHC2A, EPN1, MAP3K10, PTGES3, SHOC2, KRTAP5-1, VCPKMT, KCNK4, DYRK1B, IRS2, TIAM1, ASB6, NELL1, HPS6, ALKBH6, HMCN2, SCN3B, LSM14B, BRMS1L, XKR9, DNAJC9, PHLDA2, NF2, HDHD2, HEATR3, CFAP410, MAP7D2, HAPSTR1, DDRGK1, SERP2, KL, SCN4A, PIM2, KCNAB3, R3HDM2, SYN1, PIWIL4, ZNF814, MSL3, CSMD3, DPCD, INHBC, CACNA1G, USP51, NUTM2B, SLC47A1, PAK1, F7, KATNAL1, NALF1, RNF121, LTBP4, CELF2, KCNG1, MFSD11, PHYHIPL, RASGRP1, NSF, CEP170B, SPRED3, GNAO1, CSTF2
Column: elife-70779-fig8-data2.xlsx-Raw_enrichment_results-Unnamed_251
Caption: of the adjusted p-value of each term. See also Figure 8—source data 1 and **Figure 8—source data 2**  Enrichment results of the genes in the consensus module (colored ‘turquoise’)

Genes (355): CMTM4, CALCA, SYNDIG1L, RASL11A, RASGRP2, KCTD14, KISS1R, TIMP2, GAS7, BBC3, HSD11B1L, C14orf132, KCNA4, GLT1D1, KRTAP5-7, RAB6A, KLHL34, KCNB1, TERF2, GLYR1, CBARP, SLC2A13, ANKRD54, CATSPERZ, LINGO3, FKRP, KPNA2, STRN4, LRTM2, MAP1S, UBFD1, GOT2, TCF25, UBE2L3, AP1M1, DNAJC28, HIF1AN, APAF1, UBE2S, B9D2, PARP6, PDXK, ENTPD6, CDKL5, TRMT2B, PLD6, FBXL14, SLC6A15, CTIF, GATC, GNAO1, DCUN1D2, RRP12, FSIP1, AHNAK2, RTL1, SULT2B1, ADRA2A, AP1B1, SLC2A6, EPN1, CERK, SAMD14, DOP1B, BICD1, CLEC16A, ZNF530, PELI3, RPP25, ZDHHC22, NCS1, CRB3, UNKL, ERCC6, PKNOX2, CPT1C, ATP9A, TINCR, SCAMP5, ZNF829, ARHGEF7, CBFA2T3, KCNQ3, IL13RA2, TCF20, ZNG1F, ZNF623, TCEAL1, ZBTB45, TENM4, WNT3, FAHD1, MADD, FAM241B, USP20, GABARAPL1, ANO5, ASAH2B, PSMD13, TMEM229B, PGAP6, DGKE, SSTR3, AFF2, CABLES2, PVR, ATF7IP2, ELK1, SLC25A32, MOB2, IFITM10, NXPH3, ADCY9, VCP, C17orf100, UCHL3, RTN4R, MGAT3, DNAAF9, SUMO3, ANKRD2, NF2, ENOX1, TLK2, CHRNA4, C19orf73, ZNF385C, FANCA, SCN8A, INHBE, ZCCHC2, ZNF470, PI4KA, UBE2Z, SNX32, MAP2K5, USP10, BTBD10, MMD, RTN4RL1, SLC35A2, EGR2, RPGRIP1L, CDH7, PKD1, CBLN1, TNK1, PNMA8C, CSNK1D, N4BP1, DHRS13, ANKLE2, TRIB3, PCCA, PIP4K2C, PAK5, TBC1D22A, C12orf43, MARK2, FEN1, SLC6A4, STN1, RTL5, ATL1, ZNF382, ARF3, ECPAS, UBQLN2, TOR1A, EVPL, TMEM8B, CACNA1C, SAFB, DIAPH2, ATP2B1, RAB35, AFG2B, INHBC, TTC9B, ZDHHC13, MAB21L1, ALKBH8, UBE2L5, ARG2, VAMP2, INPP5F, MSC, FBXO34, RAB18, ZBTB25, KNSTRN, FGF14, PLEKHD1, ZFAT, FRRS1L, BCAT1, PPP1R3E, UTP23, HSP90AA1, ZNF74, SLC43A2, NUTM2E, PDCD7, TEDC1, CREBL2, TOX3, APPBP2, RIMBP2, PDE2A, ZNF668, CDON, SMIM10L2A, AP2A2, CA11, MAMDC2, HSD17B12, CA10, DNAJA3, MPPED1, SGSM1, AQP11, PPRC1, UPF2, SEZ6, PPP4R4, DUSP8, BLTP3B, TMEM121B, COL6A1, SESN3, MISP, METTL15, CNTNAP3, GRIA3, PABIR1, TIPE1, C2CD2L, SYT15, HUNK, REPS2, XRCC2, BUB1B, CABIN1, NPM3, CHP2, CORO2A, ASMT, TUBA8, TAFA5, XYLT2, FRAT1, TGM1, RGS9, ZNF567, POMT1, LDAF1, GRIK5, PRIM1, ARMC6, RNF24, LIG4, SPRYD4, LDHC, DENND6B, CIC, NPM2, SYCE1, KPNA3, CCNF, NPIPB12, TMEM97, ASS1, DESI1, RALYL, FBXW8, CORO1C, TUBG1, NOL6, PSMD12, AKAP5, CYP2A6, CNNM2, KCTD4, CUX2, DUSP3, OR2C1, CALY, NUDT21, EEF2K, RCOR2, KRTAP5-1, CAMKK1, SDR9C7, NLE1, MAGED4B, SHROOM2, NOB1, RNMT, SFXN3, NECAB2, GTPBP3, STXBP1, DGAT2, TIMM22, ZNF667, CARS1, FRMPD4, SYNGR4, VAPA, PHLDB3, PPP3CB, ADAMTS8, CCDC144A, UPB1, ALG12, SEC23A, GRB2, DAAM1, SLC25A15, MAP3K10, MN1, SKA3, CCDC6, ZNF544, SLC9A6, OTUB2, DRG1, ARIH1, ZNF682, REX1BD, UBE3B, CHRNA3, AMFR, BMERB1, CCDC184, NDN, CLDN6, NUDT10, GCNT1, MEIS2, ZNF814, PDE4A, AKAP10, RNF215, DNAAF2, RYR1, CCDC47, BEAN1, WFDC2, SPTBN4, GALNT8, ZNF219, TXNRD1, MOV10L1, KCND1
Column: elife-70779-fig8-data2.xlsx-Raw_enrichment_results-Unnamed_252
Caption: of the adjusted p-value of each term. See also Figure 8—source data 1 and **Figure 8—source data 2**  Enrichment results of the genes in the consensus module (colored ‘turquoise’)

Genes (350): ESCO1, KIAA0513, AP2A1, ATP2A3, PPFIA3, UNC13B, CHAMP1, SEZ6L, FGF13, GAS6, AKAP1, OGDHL, DNAJC25, ELFN2, PPP1R9B, ANKRD42, EEF1A2, ZNF66, ACTR6, LHB, OGFOD1, SIM2, USP20, FKBP4, TGFBR3L, GNG7, SRPRA, TMX3, PTPN20, INCENP, MEIOB, ZCCHC3, SLC8A3, FKRP, PPME1, MBTPS1, PCDH19, GSKIP, KCNA4, ZNF839, CD82, SLX9, RIC8A, SH2D3C, ARHGAP35, PHOSPHO1, MUC6, SLC9A6, KANSL2, SPOP, STAU2, SGSM1, KL, RTL6, XIAP, TTC9B, EFNA2, TBC1D22A, PNMA8A, STIP1, CYTH2, CACNA1G, PDHA1, ZNF575, RNF215, EPB41L4B, STIM1, LTBP4, CAMKK2, JKAMP, EXOSC1, SAFB, SPRED1, HSD11B1L, RAB26, UNC13A, PRKCB, CES3, NF2, LMO7, MMP17, CASKIN1, NF1, RNASEH2B, ZFAND5, AKAP5, TM7SF3, SOHLH2, ZNF470, SPRN, MAP4K2, SMIM17, ABR, CRTC1, SLC35E4, RAB9B, GLS2, USP22, DUT, NELL1, KAZALD1, CBLN1, EIF2S3B, DPH1, ALG8, HPS4, NOPCHAP1, CACNG5, NHS, CYP24A1, LRRK2, ABCC1, UNC119, CCR10, KITLG, ZNG1F, JAG2, RASGRF1, MAZ, TOM1L1, KCNA1, HSP90AA1, BEAN1, TBC1D24, PRUNE2, TAC3, NOB1, CELF1, PIGQ, OPCML, PLD3, TMEM191B, ARSG, CYB561, CANT1, SHANK3, KLHL22, GNPTAB, CSNK2A1, ANXA11, PNMA8B, KRTAP5-8, SLK, PANX2, DISP2, FTCD, ESRRA, LRTM2, CITED1, ERICH6B, CLCN7, DNM1L, CRYM, RRP7A, STT3A, WNT11, ZSCAN1, DBP, ANKS1B, ZNF585A, DCLRE1A, NOLC1, TG, PKP3, TACC2, EIF3L, ARMCX3, FAM234B, POLR3E, IDS, HINFP, EXOSC6, CCDC177, SLC35F4, RGS9, RANGRF, NUDT11, KBTBD6, EID3, OCEL1, B9D2, PYGB, BAHD1, ZNF875, MEI1, ZNF174, TOMM40, LTBP2, FGF17, RCOR2, INSL3, SNAP29, KHDRBS3, NUP93, ZNF213, INA, CACNA1C, HACD3, PTCHD1, FRMPD4, ARIH1, GIT2, GALR2, ZNF628, TEX29, GPR173, CBARP, TMEM63C, CSTF2T, ZNF707, SNAP25, CNTN5, PHLDA2, FBXO22, SEMA4G, PRDM12, CAPN12, SNURF, TMEM132D, DPF1, PRSS3, DUSP8, IRS2, ACVR1B, SLC23A2, SHROOM2, SLC25A42, CCDC120, SNN, INHBE, SUPT16H, GATD3, FLCN, BCAS3, IFITM10, WNT10B, GIT1, MAP2K4, SEC61A2, C11orf68, RAPGEF1, KCND1, MLLT1, NUDT4, NYNRIN, CACNG4, COPB1, SLC22A17, COL13A1, BBS4, ATP6V0A1, SERP2, ZXDB, MORN4, MPP2, MEIS3, ZNF134, SPTY2D1, ZNF574, TRAPPC2, FTO, RTTN, BRAP, NAPG, TESC, NIN, HMCN2, ACTR3B, TUBB3, CARM1, GPR107, ARL14EP, ADSL, SLN, MC1R, SPTB, EBP, LIPG, EIF2AK4, RILP, CORO7, RPRML, PEX26, ZNF829, KLHDC2, FGF14, PSPC1, ZSWIM3, HIPK4, MAPK1, CMTM4, ZNF544, NOG, ARG2, CDC25B, WAC, GID8, GART, CPNE7, AP2B1, DLG4, TMEM145, FAM163B, WDR44, ARHGEF17, KCTD14, DCTN5, ADAMTSL2, C11orf58, PLPPR3, COG1, GABBR2, CDIP1, ERVK3-1, GNE, TOX3, CORO6, TUNAR, AMFR, TEX30, RIMS2, NEFH, TAFA5, DPP3, SCARF2, HNRNPL, EIF4ENIF1, TRAPPC6B, RAD21, CAMK2G, MIS18A, SLC35G6, ACTN1, MTUS2, ZNF365, DDX24, FOXK2, FGF9, MARS1, HAPSTR1, FRAT2, PTGIS, KCNIP2, HCN4, ATOH7, PRSS8, CABP1, APBA1, NIPA2, CA13
Column: elife-70779-fig8-data2.xlsx-Raw_enrichment_results-Unnamed_253
Caption: of the adjusted p-value of each term. See also Figure 8—source data 1 and **Figure 8—source data 2**  Enrichment results of the genes in the consensus module (colored ‘turquoise’)

Genes (357): LDOC1, PTGES3, GLCE, PCNT, NCAN, ZNF174, ZNF430, PTPN3, PISD, P2RX6, LRRC56, NAP1L2, WDR45, SIRT3, SLC5A3, STIP1, WWP1, HECTD4, SACK1H, GPHN, GSE1, MYO5B, PRSS36, SLC35F2, ARMH4, ABCG4, RRM1, GRIPAP1, FKBP4, AP1G2, MED16, EFCAB5, LRP12, COG1, CACNG5, CD276, LIN7B, MRTFA, EFNA2, RMC1, TAFA5, ARHGEF7, ISM1, ARHGAP44, FGF13, CA7, AP5S1, GLRA2, FBXO27, SIAH3, LRRC37B, LMTK3, DEF8, URB1, RAB40B, ACOT9, STXBP6, RASGRP1, GCHFR, PDCD11, STRN4, RNPS1, AURKA, ASS1, NR4A3, NUP50, B4GALT5, ATF5, PEG3, CHAMP1, AARD, XYLT2, ATRNL1, RAB6A, ANO5, B4GALNT1, NCR3LG1, NANP, AMFR, RAI2, HNRNPL, METTL2A, MAP1S, ITFG2, HLCS, DBH, GSPT2, INTS6, NCS1, LRRC20, CMTM1, PARG, EXOSC2, ZSCAN18, TEX30, RBFOX1, ELOVL3, SUGP2, ZNF839, CACNB3, NUP93, BABAM1, ZNF597, NOPCHAP1, FBXO33, ACE, DRG1, ARMCX5, SPATA2, TUNAR, XRCC1, RBFOX3, YBX2, MLST8, MEGF8, CAMKK2, SLC8A3, NXPH3, RCN1, SHANK3, UBE2R2, POLR1E, CARS1, HCCS, PCBP3, PLEKHA1, DLG2, ZWILCH, TSGA10IP, GALNT16, POLR2A, RUSC2, MED9, TRPC6, B9D2, ANKRD34C, KBTBD4, GABRB3, FAM110A, STEEP1, COX11, NIPSNAP1, CDS2, GID4, DGKE, USP35, MN1, PIGS, YIPF2, ACTN1, CPAP, NTHL1, RAB40C, STMN3, GALR3, NGB, CALB2, P4HA3, KLHL42, GRIN2A, TMEM266, KATNB1, PI4KA, GNAL, GVQW3, PRPS2, CDKL1, GNAO1, CALCA, PDZD7, HIPK4, ARHGEF25, ASMTL, VAMP1, DKK1, DNAJA3, ZNG1E, NRXN2, EEF1A2, SPTBN4, FAM163B, TRAF3, SPINT2, ZSCAN22, PPM1F, TOLLIP, PNMA8B, PACSIN2, PSMD12, SPATA2L, EFNB2, CACNG1, SYT15B, MAMDC2, HROB, DPP6, ACTR6, ARL2BP, BBS4, PI4K2A, ANAPC7, TUBA8, ZNF875, KCNK4, CA10, TXNDC11, ZKSCAN2, SETX, CNTNAP1, ACSL4, SPPL3, SH3KBP1, SORCS3, IGF1, CTXN1, RTN4RL1, ZNF585A, HSD11B1L, ZNF154, DDN, GNG10, DGCR6, CSNK2A1, THOP1, EPX, SREBF2, SCAF1, TUBB3, TUBGCP5, DNAJC24, TMED3, ITGA3, PTGES3L, KPTN, RAB15, ARMH3, SLC8A2, CCDC106, ZNF569, CDC123, DISP2, CSTF2, ERVK3-1, PCSK1N, C9orf40, HSDL1, PPHLN1, AARS1, BAHD1, MMS19, KRTAP5-9, EGR2, HYLS1, RNF215, LONP1, ASPHD2, SOX1, TSPYL2, UBE2W, KBTBD7, CACNA1C, CTSD, AR, PIK3R2, COPS2, NXPH4, PRRT2, CDHR1, CHP2, HCN4, APC2, NTN4, DCLK1, FAM135B, KCNJ12, TTC5, NUDT14, VPS26B, CA11, RBM23, MAPK8IP3, SKA3, IRF2BPL, GPR107, PPP2R5B, CBLN2, ZNF835, DEDD2, CES4A, NUDT4, SUCLA2, SIX4, SLC12A5, MEIS3, ATP1A3, PRH1, ST3GAL1, SLC25A16, CD226, CLPTM1, DENND6B, UBE2G1, RAB37, GNPTAB, RPA1, RNF157, YARS2, MAPK8IP2, MYCBP2, C14orf132, FOXRED1, VPS13A, THRSP, ULK1, CCNA1, NAB2, BTRC, RIMBP2, SMARCA1, NUDT21, DMTN, AP3M1, KPNB1, TRIM9, TAMALIN, GRIN2B, INTS5, SLC25A23, GRK3, BAIAP2L2, CDR2, ZDHHC24, ZNF248, ATP6V0C, SYCE1, RASL10B, CD99L2, SBF1, FBXO21, NRG4, ADAM21, ST3GAL2, SPTB, CFAP410, RRP12, ST6GALNAC6, GSK3A, SLC7A1, KIF5A, RNF34, MYH10, SGSM2, BCL11B, C12orf75, PTPN5, ATP2A2, TSPAN18
Column: elife-70779-fig8-data2.xlsx-Raw_enrichment_results-Unnamed_254
Caption: of the adjusted p-value of each term. See also Figure 8—source data 1 and **Figure 8—source data 2**  Enrichment results of the genes in the consensus module (colored ‘turquoise’)

Genes (346): LRFN5, RHEBL1, TASP1, UGCG, PDK2, NUAK1, ALG12, EIF1AD, NALF1, KNSTRN, PIM2, NPTN, TMED8, NARS2, ZWINT, LONP1, RHBDL3, ZNF473, MRPL42, SYNJ1, ZNF821, C16orf95, JPT1, FUT1, CCSER2, ZNF570, AMFR, PRIM1, SYTL2, BRSK2, KCNH6, CAPN5, NRBF2, CACNG4, TESK1, ATF5, VAC14, CARNMT1, TRIM72, TMEM184B, LCTL, MRM1, SENP3, SOX1, TCP11L1, COX11, NUDT21, CFAP20, H2AJ, COL6A1, KCNK4, SLC35E4, UBAP2, RCN1, SLC25A15, GALK2, STIM1, CABP7, SLC9A5, RBBP7, OBI1, PACSIN2, EIF4ENIF1, EFNB2, PGM2L1, NAPA, ANKRD2, SPTBN4, CNFN, FADS6, NETO1, FGF9, HLF, ELAC2, ZNF584, PSMD11, PHLDA2, KLF16, WNK3, TIMM29, DDX21, AVPI1, DDA1, ATP1A3, CDKL5, RAB15, PARP2, GPRASP2, ECPAS, SYP, ZNF875, OCRL, CIC, CARMIL3, ANAPC7, ARSL, FBXL16, KAT7, MSL3, ITFG2, ARL2BP, GRINA, TVP23A, GPR137C, CBX8, PKD1, PUS1, YJEFN3, NPIPA7, ZNG1E, BORCS8, SORCS1, TMEM70, USP2, SPNS2, MBD2, HBE1, DACT3, STX17, FBXO27, NCS1, FAM156A, ZNF671, RND1, TSC1, EXOSC1, ZNF503, ZDHHC13, ST13, DTX1, ABHD12B, TOM1, ELAVL1, ZNF597, TMEM191C, PRR4, HMCN2, PRKCB, ZBTB25, ADAD2, CTSF, CEP126, FKBP4, VSTM2B, TMTC1, ACR, HPS4, KISS1R, DPCD, ZFAT, FAM180B, RNF6, PARPBP, RRAD, PRICKLE1, CYP46A1, DBH, WASHC2A, ERVK3-1, SHANK3, TTC9, SSBP4, KCNK9, FIBCD1, CSTF1, PDK3, PRMT1, OGFOD1, GTSE1, ATP7B, ZSCAN5B, HPS6, C12orf75, GFRA1, AFF2, MCTS2, RNF121, KATNAL1, NALF2, TOM1L2, METTL22, RIC8A, INSC, SEZ6L, MNT, KCTD1, SGSM2, TFE3, CRB3, ABCA3, SPOCK2, SULF2, CATSPERG, RTTN, MAP7D2, AP1S2, NUDT18, SUCLA2, BTBD6, TIMM8A, CCNA1, NKRF, KIF23, ALDOC, RSPH14, DBP, PLEKHD1, CIPC, FSIP1, TRMT6, RCVRN, ALG8, GPN3, NOVA1, RHNO1, ZNF554, SFXN3, KCTD13, PPP1R37, NT5DC3, INSL3, TSPOAP1, NOS2, RNPS1, ZNF569, ASB16, TMEM74B, ZC3H7A, KIRREL3, DCX, KSR2, PKP2, DGKH, IL17RA, TMEM229B, DCUN1D2, ADNP, MGRN1, HS3ST2, KPNA2, TTLL1, MED6, SUMO3, ARNT2, MAPK8, LMNTD2, PIP5KL1, DYRK1A, SRXN1, MAGEC3, PTGES3L, DDX10, ANKRD54, SVIP, PRMT5, AMDHD1, EIF2S1, PRPSAP1, LRFN1, SNAP29, TLK2, HS3ST4, RHOF, MLLT1, BRD3OS, PSMD13, EXT1, DPH1, STMN3, CACNA1G, CATSPERZ, PCP4, LTBP4, ASMTL, DOC2B, RASGRP2, PRDM11, CAMK1D, CALHM1, PPME1, FBXO10, FAHD1, CAMKK2, NSDHL, C10orf88, R3HDM2, APC2, TNK1, GALNT16, MINAR1, KLF9, C14orf132, GNPTAB, DACT1, CDCA5, ZNF25, IFFO1, MAGEL2, PDPK1, RPUSD2, HTR5A, NR4A1, CX3CL1, GNB1L, RUNDC1, LBHD2, FANCA, ZFPM2, NXPH4, ARHGEF25, GBF1, MMP17, PANK2, AP1B1, KCNN4, PEAK1, ZSCAN22, METTL1, ZNF658, IFT38, CDON, CES3, RNF34, NPAS1, RHOV, NF1, TBCD, TRAF3, KCNJ11, NEXMIF, LBHD1, PIP4P1, TLE4, PEG3, SP6, GLB1L2, DRG2, OSGIN2, DNAJC5, NUDT15, GABRA5, CHMP1B, GSKIP, INSYN1, ZNF304, PRDM12
Column: elife-70779-fig8-data2.xlsx-Raw_enrichment_results-Unnamed_255
Caption: of the adjusted p-value of each term. See also Figure 8—source data 1 and **Figure 8—source data 2**  Enrichment results of the genes in the consensus module (colored ‘turquoise’)

Genes (355): NDUFAF5, SHBG, ARSF, ZNG1C, GGN, RANGAP1, CARMIL2, GTPBP3, TMEM63C, TTC9, PNCK, RAB26, RAD51, SLC25A14, SLC2A6, ENOX1, DNAL4, MAGEE2, GABRG3, HMCN2, NETO1, USP7, GAS7, NFE2L1, COCH, NTN4, ARG2, BCL7A, NAB2, SNRPN, KIAA1549L, FBXO31, ATP8A2, GPR179, CACNG3, GALNT9, NALF1, GSG1L, CARS1, AAGAB, RSL1D1, CST6, ARSG, UBE2L3, IGF1, LRRC37A3, SLX4, CALB1, SLC25A41, WBP11, GSPT1, TM9SF4, KCNG2, MAP3K9, CYB561, ARNT2, ABCD2, RIC8B, RBBP7, LIG4, ZNF821, STOML1, CEMIP, NELL1, MICU1, PISD, ZNF584, ZSWIM9, CA9, AMN, SLX9, PCNT, PDGFD, QTGAL, FNDC3A, SUSD1, RUSF1, DDX54, KRT86, PANX2, SLC25A25, GLYR1, ASMTL, WDR44, UBE2D1, PPRC1, PSMD12, CSNK1G2, PARPBP, TXNDC16, HSPA12A, DOC2A, MORN4, LRRC49, VAT1, PLCXD1, ATP23, UBE2L5, GAS6, ZG16B, NUMBL, GPHN, B3GAT1, KIFBP, GSKIP, GNAZ, DTWD1, CLEC16A, KCNG1, ASAH2B, METTL15, TSPAN9, PITPNB, GPR176, SLC25A23, SEPTIN6, HSPA14, CACNA1F, LHB, LANCL3, ALG11, KDM2B, NMRK1, NHS, GNG13, GID4, R3HDM2, NRIP2, EXOSC2, PLEKHD1, PPP1R3E, RASD2, SMARCA4, GNPNAT1, FAM222B, SLITRK4, GARIN5A, LTBP4, THY1, FHIP1B, STS, CCDC157, GRIK5, TM6SF2, PLPP7, HLF, FKBP1A, ASS1, LRRC37B, CDK8, TMEM191C, TMUB2, INVS, FANCM, RHNO1, MYBBP1A, CAMSAP3, KCTD2, KBTBD6, FGF8, TUBA1B, SCRT2, USP31, IFNAR1, KAZALD1, PRDM15, DCUN1D2, RNF34, KREMEN1, PPM1E, FRMD3, DEGS2, HSP90B1, PUS1, CCNF, RAB22A, CA10, MAP4K2, PSD, MN1, SGSM2, SGSH, GPN3, RASSF7, CEP76, VPS51, WDR5, IDH3A, MMD, CIAPIN1, INSYN1, CDH2, TMEM229B, ZNF512B, MCAT, KIF5A, TOMM40, GLA, NCR3LG1, ACR, LRFN1, SLC16A8, NAPA, ZNF658, PKP3, SLC35C1, MOB2, NEURL1, VPS18, ELL, NLK, DAAM1, KCNC3, REXO1, PUS7L, EIF5, RPUSD4, PSMD7, ZNF556, SAMD12, EIF3L, RFC5, ZFYVE27, ZNF749, OGFOD1, AKAP5, CALB2, GRIN2D, SULT4A1, SELENOV, PBX4, CCNE1, SYNGR3, CSNK2A2, SPIRE2, ZNF540, KCNMA1, XPNPEP1, DCAF11, SLC25A15, MNT, EN2, ZNF134, C11orf87, GABRQ, NLGN2, EIF1AX, USP35, NUDT15, MDGA2, CD276, RAB3A, SPTBN2, TRAPPC9, PPEF1, SLC9A5, SIRT3, C1QTNF4, RTL10, ZNF814, ZNF569, FRMPD4, RUNDC1, ABCC8, TSPYL2, ME3, SNCG, AP2A1, FAM216A, SUPT16H, RSPO2, DNAJC5, ARHGAP35, OTUD5, ZNF582, MANSC1, FUT1, RAP1GAP2, LINGO1, PAFAH1B3, SLC23A2, ARF3, ERCC6, BSCL2, ZNF33A, MROH1, DNAJC25, DBNDD1, KHDRBS3, VN1R1, ZNF570, POLR3B, ZNF559-ZNF177, NUP93, ZFAND5, SAMD15, CX3CL1, USP10, CATSPERZ, MMS19, PPP1R3F, ALKBH5, DOK4, ESRRA, SLC8A3, JPH1, SAMD14, BLOC1S3, PIP4P1, HS3ST3B1, GGA3, CES3, ARVCF, NUDT21, POLD3, LRRTM3, ARL2BP, LRRN4, SPATA2, NF2, CDK5R1, POLR2E, PDE2A, TNFRSF11A, CHST15, MAGED2, ABCA3, ZNF132, GCHFR, B4GALNT1, CAPRIN2, EARS2, TENM4, PAK1, PHYHIP, ZMYM3, CDK17, BCL11B, TCP11L1, MLLT1, TOMM5, CRIP2, PIANP, NPIPA9, TCEAL1, NDFIP2, AGAP2, TBC1D22A, UBE2O, TUBA8, UBAP1, BAHD1, PHLDB3, DRG1, RPH3AL
Column: elife-70779-fig8-data2.xlsx-Raw_enrichment_results-Unnamed_256
Caption: of the adjusted p-value of each term. See also Figure 8—source data 1 and **Figure 8—source data 2**  Enrichment results of the genes in the consensus module (colored ‘turquoise’)

Genes (347): RAI2, ARHGAP20, RGS9, ACTN1, TOM1L1, SACK1G, TFAM, CLPTM1, INSYN1, RHOT1, JPH3, ASIC2, HSP90B1, COL5A1, MAP1S, POLE, KCNC1, TMEM143, ZNF667, ZNF154, SMNDC1, MNT, APAF1, CHRDL2, ANO5, SEH1L, DEAF1, BTRC, TTLL12, KCNJ11, CRY2, NECAB3, ARID3C, KIAA0513, CYGB, IRS2, RAB3D, GARIN5A, CDS2, ATXN7L3, CSTF2T, SLC25A16, RNF113A, GNG10, NARS2, FNDC3A, TCEA2, CD99L2, DOK4, SLITRK1, SRPRA, FIBCD1, ZFP64, SLC22A17, SH3KBP1, UTP14C, PPP1R3F, MAP2K4, DNASE1L1, GRIK4, TANGO2, PPTC7, RHNO1, ZNF541, USP51, XBP1, CCDC177, NHSL2, TULP2, RITA1, LRRC55, CYP46A1, RERG, TSHZ3, FAM135B, NPM3, TXNDC11, KDM2B, TMX3, KCNH6, SIX4, KPNA3, PDE4C, B4GALT6, PRPS2, WNT10B, CDCA5, FBXL15, TOM1, TUBB4A, PIP5K1B, OGDHL, CSTF3, ZNF324B, KLHDC2, ADAT1, AMN1, XK, TRAP1, SSTR2, NGB, SLC27A2, SLC26A11, TMEFF1, RDH11, ESRRA, NT5DC3, CHAMP1, HAPSTR1, TFF3, HSD11B2, ZNF549, GRIA4, MMP15, ARMCX1, HK1, OAT, CRABP1, MAP2K5, KCNA4, PTGES2, GCHFR, ASPDH, ADAMTSL2, TLCD3B, SOCS7, TMEM121B, RNF215, TTC9, DOC2B, ZNF626, JOSD1, PDZD8, SULT2B1, PRPH, PI4K2A, PSMD13, GAL3ST3, ZNF473, ZNF570, SLC37A1, RAP1GAP2, EIF4ENIF1, NOG, MYO15A, TEDC1, ASMTL, ZNF219, ZKSCAN2, DNAJA4, STN1, PIWIL2, MAGED2, TSPAN9, EGLN2, CLEC4G, STOML1, LBHD2, SHISA9, DUSP3, PRKCB, PNPLA5, PRDM12, KL, RNF6, CASKIN1, UBFD1, KLLN, OSTF1, POMT1, TEDC2, RSPO4, ANGPTL6, SCX, KCNAB3, CCKBR, SPRED3, TLNRD1, EPB41L3, COG1, LIN7B, LIAT1, PRR19, BMP4, VPS18, VMA12, ASS1, BCAS4, TMEM132E, VRK1, STRN3, TRMT61A, SBF1, SCO1, SENP3, BAHD1, SLC66A2, REPS2, SLC9A5, GRM5, ZCCHC18, ABTB3, XRCC1, CNKSR2, KIF5A, GAS6, SLC25A23, GGN, NTHL1, IQSEC3, RGS6, SHROOM2, TP53TG3D, NECAB1, ZNF33B, NUDT10, PRMT8, TMEM117, GBA2, GLT8D2, PWWP3A, ASMT, GLG1, CHAC1, GRB2, PPP1R9B, IPO4, RBM23, INIP, MAGEE1, TCF25, BORCS5, DNAAF2, RAB6A, STIM1, TMEM74, SLC45A4, SHH, YPEL1, PITPNB, KCND1, FLOT2, PCBP3, ELOVL3, TMEM191B, ME3, GPX2, RHOF, EIF5AL1, VAPB, SULT1A2, MAP3K9, MORN4, PGRMC1, GPR137C, PCSK2, GOT2, ARL2BP, AMDHD1, OGFOD1, DNAJC28, NPAS1, B3GNT4, WARS1, UBE2Z, RAD51, PNMA6A, SLC2A13, CCNF, KRT81, DUSP8, MAPK1, RBFOX2, FRMPD1, FLYWCH1, VWA8, RASL10A, GFOD2, SFRP5, PABIR2, CACNA1H, DPF1, BMP2, TTC9C, ZNF74, DENND6B, KLF16, GDAP1, TRAPPC2, TRIM37, ZNF57, CORO7, MTRF1, THAP10, MCU, PTGR3, NXPH4, PTMS, DESI1, NAGPA, AHSA1, P2RX5, BCR, MINK1, POLR2C, TOP6BL, EFL1, GSPT1, ZNF772, FBXO3, UBQLN1, EIF2S1, MAL2, SLC16A7, WASF3, MARCHF9, NRXN2, BTBD2, DYRK1B, NMT2, STK35, TAOK3, ENTREP2, ZNF132, C9orf40, LRRC56, NUMBL, TTC19, SNURF, TP53AIP1, YJEFN3, ZNHIT2, ZNG1C, LIG4, ISLR2, LDAF1, DEDD2, SAMD10, KCNJ4, SERP2, PSMD7, EXOC3L2, REX1BD, NPTXR, AQP11, FAM216A, KPNA2
Column: elife-70779-fig8-data2.xlsx-Raw_enrichment_results-Unnamed_257
Caption: of the adjusted p-value of each term. See also Figure 8—source data 1 and **Figure 8—source data 2**  Enrichment results of the genes in the consensus module (colored ‘turquoise’)

Genes (351): RABGGTA, PLPPR1, MEGF8, CDK8, PPME1, CYP24A1, PIP4P1, NUDT11, IRGQ, ZSCAN18, DNAJC9, GALR2, LHB, GABPB1, TMEM191B, ZC3H7A, RPH3AL, LRRC56, DKK1, ANKS1B, SLC37A1, GNPNAT1, PGAM5, MAP3K10, PTPRO, DGKH, CAPRIN1, MPP3, SUGT1, RAD51, ZFP37, CRB3, ADNP, PTPRA, CARNMT1, KLHDC2, SYT3, MAPK1, RAB2B, LRRC36, CAPN12, ATP1A3, DLEU7, KCNC3, TMEM8B, ATL1, CDH8, INSL3, SEZ6, DGKE, ITGA3, RHEBL1, BSPRY, GALR1, JPT1, SAMM50, ZNRF1, PSMD11, METTL1, FAM171A2, ZNF324B, PIP5K1B, CSNK1G2, BAG5, GRIPAP1, KREMEN2, RASGRP2, XIAP, MINDY3, RAP1GAP2, CSNK2A2, DPF1, ADCY9, DNAJA3, CBLN2, RPS6KA4, MC1R, GBF1, GALT, CDKL5, SPIN2B, SYT12, HK1, AP4S1, PLPPR2, ARHGEF25, ESRP2, NUDCD1, RAPGEF1, ZNF77, SC5D, EXOSC3, PARP2, JMJD6, ARHGEF7, NDN, DYNLT3, PLBD2, MEX3B, SENP8, TENM4, MAPK3, CCN3, CCDC47, BCL11B, B4GALNT1, CBX7, C19orf73, TSHZ2, MED6, GABRA5, CILP2, VAMP2, XRCC1, BBC3, MMP24OS, AMIGO2, PPTC7, SEC14L4, ULK3, SCRT1, TDRD12, HLF, WDR25, EIF1AX, SULT1A1, CREBL2, KCTD14, GRM5, CLTC, ADPRM, CABP7, NAALAD2, PABIR1, TMEM74B, TBC1D8B, DHX40, CHAMP1, TMEM143, USP27X, KATNB1, CACNG5, TMEM223, AP3D1, KRT8, CHAC1, RHOF, SLK, KCNIP2, MXRA7, MLST8, KLHDC4, CHRNA5, KPNA3, RFK, SIK2, PLPP7, IRS2, USP12, PRDM12, AP1G2, DOK4, SPATC1L, EXOSC2, EFNB3, DGCR2, DUSP5, R3HDM2, MAB21L1, MCOLN1, RBFOX2, TPSB2, IFIT1, C10orf95, AVPI1, CRYM, ICAM5, ARHGAP32, C2CD4C, IFITM10, DNM1, MAPRE2, DNAL4, GSE1, PHYHIPL, TAFA2, ALG1, RBBP7, GALNT16, DZIP1, KCTD4, PISD, SPINT2, GCH1, GPR162, DCTN5, PDZD4, KREMEN1, CDK17, EVPL, MAPK8IP1, VAT1L, ARMCX2, EPS8L2, SYNGR4, DNAJC24, ZFP28, RASD2, CPEB1, ZNF549, PKD1, VPS33A, RTF1, GOLGA8H, MEI1, TMEM132E, FOXRED1, DPCD, TSPAN9, LRRK2, TSNARE1, SIPA1L1, ZSCAN1, UGCG, TRMT61A, CRABP1, SHANK3, GART, XRRA1, ATP6V0D1, LIG3, NPTX1, HSP90B1, TXNRD1, CYP1A1, RASL10A, PIP4P2, CIAPIN1, TMX4, MSL3, PI15, ZNF74, EGLN2, LMBR1, HS3ST4, GOLGA7B, FOXRED2, MSANTD4, PARG, TRAPPC2, FBXO3, EML1, WDR4, NKX1-2, CITED1, OLFM1, ZBTB25, ASMT, NPTXR, ZNF324, ERC1, PRDM4, CACUL1, SHROOM2, LMNTD2, TEDC2, FANCF, TBC1D24, GLT8D2, SCML2, SLC39A14, ALKBH1, KCNK9, CUX2, MRTFB, MARK4, PRMT8, ATRX, SRRM4, RAB37, SERGEF, KLHL34, ZNF714, RTL8B, GPHN, ALKBH5, GRIN2A, GSK3A, ARSG, RTN4RL2, RAB12, ISLR2, CDH24, STAC2, DRG1, SCAF1, GLOD4, TMEM145, LOC102724594, GDI1, BCL7A, ACTN1, DCAF4, CABIN1, PRR36, PI4K2A, XYLT2, ABCC8, GABRQ, SFTPA2, SHISA9, USB1, LRRC4B, KCNH3, TMEM229B, UBQLN2, CENPV, TMEM59L, VPS51, MAP3K9, CCND2, RNF112, APBB1, CAMKK1, SEPTIN6, PPM1F, BFSP1, CYP27B1, TACR2, RNMT, TRMT6, FAM163B, SEL1L, RYR1, NETO2, RHOV, NUP93, SF3B2, LSM14B, SCARF2, GLG1, CX3CL1, CAPN1, DNM1L, RRM1, C17orf107, RMI1, ARSL, P2RX5, APC2, BMS1
Column: elife-70779-fig8-data2.xlsx-Raw_enrichment_results-Unnamed_258
Caption: of the adjusted p-value of each term. See also Figure 8—source data 1 and **Figure 8—source data 2**  Enrichment results of the genes in the consensus module (colored ‘turquoise’)

Genes (354): CCDC6, PKMYT1, POMT1, BAIAP2, EPX, EPN3, FBXO27, RALBP1, RAB26, APAF1, SYBU, WNT5B, UBE2I, FADS6, OR13J1, P2RX6, PNMA3, RTL8C, CTCF, DENR, RNASEH2B, RASSF7, RBM20, BSPRY, PLK5, METTL22, C19orf73, RAD51D, ZNRF1, MPP2, CHD3, SLC8A2, VPS53, DCAF12L2, FBXO34, CAMTA2, CDKN1B, TGFBR3L, TXNRD1, ZNF470, DMXL2, CHP2, BMP2, HNRNPL, ZNF493, CHP1, KATNB1, AP3B2, EIF3A, GABRB3, SLC35E4, PPP1R13B, CHRNA3, SGSM1, TTC9, C16orf95, AGTPBP1, PGBD4, KIF20B, MFSD11, LRFN1, PSD, SPATA7, EFL1, POLR3F, SEPTIN5, GIT1, SLC47A1, GSPT2, KRT18, FHIP1B, ZNF93, GALNT16, KLHL33, KCNN4, TEX29, FERRY3, TTC9B, UBE3C, CHRNA5, PDHX, ZNF574, BEGAIN, NPIPA2, GCAT, TACR2, FDXACB1, NRXN2, PDHA1, DHRS2, PPM1H, ADAM11, RDH11, ZWINT, BOLA2, DCAF4, SRP54, ZSCAN18, TEKT5, GLCE, ZC2HC1A, MAP4K2, CCAR2, LIG3, ZNHIT2, CYGB, INHBE, APBA1, NEU3, KDM8, UBL4A, ATP2A3, RASL11A, TUBB4A, PHF24, NPTXR, ANKRD42, SLC68A1, SAMD14, JMJD6, P3H3, SPTY2D1, EID3, KCNC1, CNTN1, B3GNT4, NYNRIN, WASHC2A, RBFOX2, SPRING1, SVIP, ZNF544, HSD11B2, RIOX1, FAM219B, WDR74, TUBB3, VAT1L, SREBF2, HS6ST3, BTBD2, LMAN1L, GCHFR, HPX, ERCC2, ZNF324, MRPS16, MMP15, TLE6, ZBTB45, CAPRIN1, RANGRF, ZC4H2, SETX, VSTM5, KLK10, FAM241B, RBM11, ELAVL3, LRRC4B, PKNOX1, GATD1, CORO1C, ACR, SSTR2, NUTM2B, TOX4, SHROOM2, PGP, ITPKA, GGA3, P4HA3, OLFM4, ZNF287, DCLK1, SCARF2, PARN, PRDM10, GRIN2D, TFE3, LAMP5, TRIM3, MBTPS2, PTRH2, RASL10A, PABIR1, AP1S2, ESCO1, AKAP11, PTER, ZNF48, SLC16A2, DEGS2, TOM1, NMRK1, KLHL26, CCKBR, ABRAXAS2, CHORDC1, ST8SIA1, SORL1, PARP11, KIF12, ANKRD13D, SLC39A6, GSTO2, WASF3, USB1, SS18L1, FOSB, INIP, FRMPD4, ACSL4, POLR2C, WDR4, XRCC1, DBH, HBE1, TBC1D31, MIEF2, B9D2, ZXDB, FOXRED2, MGRN1, UPF3B, EEF2K, NUDT10, CACNG4, CYP24A1, DNASE1L1, SUPT16H, BAAT, PPFIA3, CIT, SPINT2, BEAN1, CMIP, TUBA1B, EML1, AKAP1, SVOP, SEL1L, CORO7, GCNT1, ZFYVE27, CBX6, GLT8D2, DGCR2, HCCS, STS, PRMT1, DOK5, ARHGAP44, KLHL34, CA4, DCAF10, MEGF8, GNAZ, ARMCX5, MADCAM1, GPATCH1, CIC, SLC16A7, VPS18, TMEM106C, TBC1D24, NOG, RTL6, TIRAP, FIBCD1, BRAP, CELF6, SIAH3, KCNN1, CYP2A6, SHANK1, SLC7A8, CDKL1, ZDHHC5, KCNG1, ZIK1, EIF4ENIF1, GALR2, FDX2, SLC25A45, AKAP5, GSPT1, CTSD, RUNX1T1, PRMT8, SERP2, PCNT, DLEU7, JSRP1, PPM1F, ITFG1, DOP1B, ENTREP2, ARHGEF7, ARL2BP, PCDH19, CAMSAP3, CCDC144A, NIN, TRAPPC9, MRM3, RGS6, SOHLH1, REPS2, RCN1, UBOX5, FGF8, UNC119, CASK, ALG8, CDK5R1, MMP24, SLC66A2, ADGRB1, KBTBD3, GOLGA2, TNFSF9, ATP6V0C, CUX2, LMNTD2, PRPF40B, CDT1, YARS2, SLC39A9, FBXL20, GSG1L, ARMH3, PARP2, SCN4A, ANKLE2, EIF2S1, NEFH, SLC7A6, CDKN3, CNNM1, MARCHF9, EXOSC2, C20orf202, DGKZ, MGAT3, SLC39A4, BLTP3B, RET, LSM12, CAMKK1, NDRG4, EIF1AX, ASPG, PACS1
Column: elife-70779-fig8-data2.xlsx-Raw_enrichment_results-Unnamed_259
Caption: of the adjusted p-value of each term. See also Figure 8—source data 1 and **Figure 8—source data 2**  Enrichment results of the genes in the consensus module (colored ‘turquoise’)

Paper: PMC9005191 (part 29 of 167)
